Paper: PMC6322269 (part 3 of 3)
Source: Rummagene, which extracts columns of genes from supplementary tables. Genes are given as human symbols even where the study used another organism, and not in the table's order.

Column: 13072_2018_252_MOESM3_ESM.xlsx-Supplementary_data_file_2I-Unnamed_3
Genes (1831): AASDH, ABCA13, ABCA4, ABCC1, ABCC6, ABCC8, ABCG1, ABI2, ABLIM1, ABLIM2, ABO, ACER1, ACKR3, ACOX3, ACSM3, ACTL8, ACTN1, ACTN4, ACY3, ADAM12, ADAM19, ADAMTS12, ADAMTS16, ADAMTS17, ADAMTS2, ADAMTSL1, ADARB1, ADARB2, ADCK1, ADCY1, ADCY2, ADCYAP1R1, ADD3, ADGRA1, ADGRA2, ADGRB1, ADGRD1, ADGRE1, ADGRE2, ADGRG1, ADGRG5, ADGRG6, ADGRL1, ADGRL3, ADK, ADRA2C, ADSS1, AFAP1, AFF1, AFF3, AFG3L2, AFP, AGAP1, AGBL2, AGO2, AGPAT3, AGPAT5, AGRN, AGTRAP, AHDC1, AIDA, AIP, AJAP1, AK3, AK8, AKAP11, AKNA, ALDH1A3, ALK, ALOX15B, ALOX5AP, ALOXE3, ALPG, ALPI, ALPK2, ALPP, ALX4, AMBRA1, AMN, AMPD3, ANAPC16, ANAPC5, ANKMY1, ANKRD11, ANKRD13A, ANKRD24, ANKRD27, ANKRD62, ANO1, ANTXRL, ANXA2, ANXA8, ANXA8L1, AOAH, AP1S3, AP2A2, AP3B2, APBA1, APBA2, APBB1, APCDD1, APOBEC3A, ARAP1, ARF1, ARHGAP12, ARHGAP21, ARHGAP22, ARHGAP23, ARHGAP35, ARHGEF1, ARHGEF10, ARHGEF10L, ARHGEF18, ARHGEF37, ARHGEF4, ARHGEF7, ARID1A, ARID1B, ARID3A, ARID5B, ARK2C, ARL13B, ARL4C, ARL6IP5, ARMC2, ARNT, ARRB1, ARSA, ASAP2, ASB13, ASB6, ASGR1, ASGR2, ASIC2, ASIC4, ASPHD2, ASTN2, ATCAY, ATF4, ATOSB, ATP11A, ATP1A2, ATP2A3, ATP4A, ATP6V1E1, ATP6V1G1, ATP8B3, ATP9A, ATP9B, ATRNL1, AUTS2, AXIN1, AXIN2, B4GALNT4, B4GALT5, B4GALT6, BAGE5, BAHCC1, BANP, BATF3, BBC3, BCAM, BCKDHA, BCL11A, BCL2, BCL7B, BCL9L, BCLAF1P2, BCO1, BEGAIN, BHLHE23, BHLHE40, BICRAL, BIN1, BLK, BLOC1S2, BLOC1S4, BMERB1, BMF, BMP7, BNIP5, BORCS8-MEF2B, BPIFB4, BRD3OS, BRD9, BRF1, BRMS1, BST1, BST2, BSX, BTBD2, BUD13, C10orf67, C12orf75, C16orf82, C16orf95, C17orf67, C19orf12, C1QB, C1QTNF1, C1QTNF2, C1R, C1orf159, C1orf185, C1orf94, C21orf58, C2CD2, C2CD5, C3, C3orf22, C8orf34, C8orf74, CA11, CAB39, CABP5, CACNA1B, CACNA1C, CACNA1E, CACNA1I, CACNB4, CACNG2, CACNG4, CACNG8, CALN1, CALY, CAMK1, CAMK1D, CAMK2B, CAMK2D, CAMKK1, CAMKMT, CAMSAP3, CAMTA1, CAPN2, CAPN8, CAPNS1, CARD11, CARMIL1, CARS2, CASQ1, CASZ1, CBFA2T3, CBL, CBLB, CBLN1, CCBE1, CCDC12, CCDC127, CCDC157, CCDC159, CCDC187, CCDC197, CCDC28A, CCDC33, CCDC57, CCDC60, CCDC7, CCDC85C, CCDC88C, CCDC97, CCL17, CCL24, CCN4, CCN6, CCND1, CCNE1, CCR6, CCR7, CD101, CD180, CD226, CD247, CD248, CD300A, CD37, CD4, CD55, CD68, CD72, CD74, CD79B, CD93, CDC16, CDC42EP5, CDH22, CDH23, CDH4, CDH5, CDHR1, CDHR2, CDK12, CDK14, CDK8, CDKN1A, CDKN3, CEACAM18, CEACAM19, CEACAM20, CELF2, CELF4, CELF5, CELSR1, CELSR3, CEMIP, CEP164, CEP170, CEP192, CERS1, CERS4, CES5A, CFAP299, CFAP43, CFAP46, CFAP65, CFAP70, CFAP74, CFAP77, CH25H, CHCHD6, CHIT1, CHLSN, CHRFAM7A, CHRM2, CHRM3, CHRNA6, CHRNA7, CHST11, CHST12, CHST13, CHST15, CHST8, CHST9, CHSY1, CIC, CIITA, CIMAP1D, CKS2, CLASP1, CLASRP, CLDN11, CLDN14, CLDN25, CLEC16A, CLIC4, CLIP2, CLMB, CLMN, CLMP, CLPTM1, CLSTN1, CLSTN2, CLTCL1, CLVS1, CLXN, CMIP, CMKLR1, CMTM3, CNDP1, CNN1, CNNM1, CNOT12, CNOT3, CNPY1, CNTN2, CNTNAP2, CNTNAP5, COBLL1, COL12A1, COL15A1, COL17A1, COL18A1, COL22A1, COL23A1, COL26A1, COL4A2, COL5A1, COL5A3, COL6A2, COL8A2, COLEC11, COMMD1, COPG2, COQ8A, COX19, COX4I2, CPN2, CPNE7, CPT1C, CR1, CRACD, CRAMP1, CRB2, CREB5, CRIP1, CRMP1, CRTAC1, CRTAM, CRTC1, CRTC3, CRX, CRYL1, CSGALNACT1, CSK, CSMD1, CSNK1D, CSNK1G2, CSNK2A1, CST11, CSTPP1, CTIF, CTNNA2, CTNNA3, CTNND2, CTRC, CTSB, CTSD, CTSH, CTSZ, CUEDC1, CUL3, CUL4A, CUX2, CWH43, CX3CL1, CXCR5, CXXC5, CYB561A3, CYP11B1, CYP11B2, CYP2E1, CYRIA, CYS1, CYTH4, DAAM2, DAB1, DAB2IP, DAP, DCC, DCLK1, DCLK3, DCTD, DDTL, DDX59, DDX60, DEF8, DEFA6, DEFB115, DEFB119, DEFB125, DEGS2, DENND1A, DENND1C, DENND2B, DEPDC5, DEPTOR, DGKD, DGKG, DGLUCY, DHCR24, DHCR7, DHRS13, DHRS3, DICER1, DISC1, DISP3, DLC1, DLEC1, DLG1, DLG4, DLGAP1, DLGAP2, DLGAP3, DLGAP4, DLK1, DNAH17, DNAH9, DNAI1, DNAJB13, DNAJB8, DNM3, DNPH1, DOCK1, DOCK10, DOCK5, DOCK6, DOCK8, DOK7, DPEP1, DPF3, DPP6, DPYSL5, DRAXIN, DRC11L, DRC7, DRC9, DROSHA, DSCAM, DSCAML1, DTHD1, DTNB, DTX1, DUSP22, DUSP8, DYSF, DZIP1L, E2F1, EBPL, ECSCR, EDAR, EDNRB, EFCAB6, EFCC1, EGFR, EHD1, EHD2, EHMT1, EIF2AK3, EIF2B5, EIF4ENIF1, EIPR1, ELAVL1, ELF3, ELL, ELP1, EMB, EMID1, ENOSF1, ENOX1, EPB41L1, EPB41L3, EPHA2, EPHA4, EPHA8, EPHB1, EPHB6, EPN2, ERC2, ERCC1, ERCC4, ERG, ERGIC3, ERICH1, ERP27, ESRRG, ETV4, EVA1C, EVC, EVI5, EVI5L, EVL, EXD3, EXOC3L2, EXOC4, EXOC6B, EYA2, EYA4, EZR, F11R, FAIM2, FAM135B, FAM13C, FAM163B, FAM167A, FAM178B, FAM20C, FAM227B, FAM53A, FAM53B, FAM78A, FANK1, FASLG, FAT1, FAT3, FBN3, FBXL18, FBXW7, FCER1G, FCER2, FCHSD2, FCMR, FCN2, FCRL3, FDXR, FGD3, FGD4, FGF18, FGF3, FGF9, FGR, FHAD1, FHIP2B, FHOD3, FIBCD1, FITM2, FKBP6, FLI1, FLVCR2, FOXI2, FOXK2, FOXO1, FOXP1, FREM1, FREY1, FRMD1, FRMD4A, FRMPD1, FRYL, FSD1L, FSHB, FSIP1, FSIP2, FXYD2, FYB1, GABRA5, GABRG3, GABRR3, GALNT16, GALNT17, GALNT9, GALR1, GAPT, GARRE1, GAS7, GASK1A, GCNT2, GDPD5, GET4, GFRA2, GFY, GGA2, GGACT, GGTLC2, GJC1, GLI2, GLIS1, GNA12, GNAZ, GNB1L, GNB5, GNG4, GNG7, GNG8, GNLY, GOLGA8B, GOLM1, GPA33, GPR132, GPR137B, GPR137C, GPR139, GPR158, GPR18, GPT2, GRAMD4, GRB10, GRID1, GRID2, GRIFIN, GRIK3, GRIK4, GRIK5, GRIN2A, GRK1, GRK5, GRK7, GRM2, GRM4, GRM8, GRTP1, GSG1L, GSG1L2, GSPT1, GTF2F2, GTF2IRD1, GYPA, GYPC, GYS1, GZMB, GZMM, H3-3A, HACD2, HAO1, HAS1, HDAC4, HECW1, HERC2, HIF1AN, HINFP, HIP1, HIPK2, HIPK3, HIVEP1, HIVEP3, HK2, HLX, HMCN2, HMX1, HNMT, HNRNPA0, HNRNPA2B1, HNRNPA3, HOMER1, HOMER2, HPCAL1, HPN, HRH1, HS3ST2, HS3ST4, HSCB, HSD17B2, HSF2BP, HSH2D, HSPBP1, HSPG2, HSPH1, HTR3A, HTT, HVCN1, IBTK, ICA1, IFIT5, IFITM10, IFNAR1, IFNL1, IGFN1, IGSF21, IGSF23, IGSF5, IGSF9B, IKZF1, IL10RA, IL12RB2, IL15, IL17A, IL17D, IL17REL, IL19, IL22RA2, IL27, IL31RA, IL34, IL36R, IL4R, INCA1, INF2, INHBA, INHBB, INPP4A, INPP5A, INPP5F, INPP5K, INSR, INTS6, INTS9, IQGAP2, IQSEC1, IRAK2, IRF8, ISCU, ISG20, ISX, ITGAE, ITGAM, ITGAX, ITGB2, ITGB5, ITIH2, ITM2B, ITPKB, ITSN1, IZUMO3, JAK1, JAKMIP1, JAKMIP3, JAZF1, JOSD2, JPH3, KANK4, KASH5, KAT6B, KATNB1, KAZN, KCNAB2, KCNB1, KCNC1, KCNC3, KCND3, KCNG2, KCNH1, KCNH2, KCNH6, KCNIP2, KCNIP3, KCNIP4, KCNJ12, KCNJ18, KCNJ3, KCNK9, KCNMA1, KCNN3, KCNN4, KCNQ1, KCNQ2, KCNQ3, KCNRG, KCNS3, KCNT1, KCP, KCTD15, KCTD8, KDM2A, KDM4B, KDM6B, KEL, KIAA0753, KIAA1217, KIF17, KIF1A, KIF1B, KIF26B, KIF5C, KIF6, KIR2DL1, KIR2DS4, KIRREL2, KIRREL3, KISS1, KLF10, KLF13, KLHDC4, KLHL14, KLHL26, KLHL5, KLK15, KLK5, KLK6, KLRF1, KMT2C, KMT2E, KMT5B, KNDC1, KSR2, L3MBTL3, L3MBTL4, LACTBL1, LAMA5, LAMC3, LAPTM5, LARGE1, LAX1, LBP, LCK, LCN9, LDB2, LDB3, LDLRAD4, LDLRAP1, LEKR1, LEPROTL1, LFNG, LGR4, LGR6, LHFPL7, LHPP, LHX2, LHX5, LILRA1, LIM2, LINGO1, LINGO2, LINGO3, LKAAEAR1, LMF1, LOXHD1, LOXL2, LPAR5, LPCAT1, LPIN1, LPP, LRATD1, LRFN2, LRGUK, LRP1, LRP5, LRRC2, LRRC20, LRRC25, LRRC27, LRRC30, LRRC38, LRRC42, LRRC74A, LRRFIP1, LRRK1, LSM4, LY6E, LY6H, LYN, LYPD8, MACROD1, MACROH2A2, MAD1L1, MAFB, MAG, MAGI1, MAGI2, MAML1, MAML2, MAML3, MAN1C1, MAN2B2, MANBA, MAP1S, MAP2K2, MAP3K14, MAP3K5, MAP4K1, MAP4K2, MAPK7, MAPT, MARCHF10, MARCO, MARK4, MARVELD3, MASP2, MAST1, MATN1, MBD2, MBP, MCF2L, MCM5, MECOM, MED4, MEGF11, MEGF6, MESP1, METTL22, METTL8, MFAP3L, MFGE8, MFHAS1, MFNG, MGAT1, MGAT3, MGAT5B, MGRN1, MGST2, MICAL2, MICALL2, MIER2, MINAR1, MINK1, MISP, MKLN1, MLF1, MLLT1, MLPH, MLST8, MLXIP, MMP2, MMP8, MOB3A, MOBP, MON1A, MPL, MPPED1, MRO, MROH1, MRTFA, MS4A10, MSI2, MSL2, MSRA, MSX1, MT-ND1, MT-ND4, MT-ND5, MTA3, MTHFD1L, MTMR12, MTMR3, MTSS1, MTUS2, MUC17, MUC3A, MUC4, MUC5AC, MUC6, MXRA8, MYBL2, MYBPC2, MYDGF, MYEOV, MYH13, MYH9, MYL3, MYLK, MYLK3, MYLK4, MYMK, MYO15B, MYO16, MYO18B, MYO1F, MYO7A, MYO7B, MYOCD, MYOM1, MYOM2, MYT1, MYT1L, NACC2, NADSYN1, NAP1L5, NAPA, NAV3, NCAN, NCBP3, NCOA1, NCOA3, NCOR1, NCOR2, NDST1, NDST4, NDUFV2, NECAB2, NECTIN1, NECTIN2, NEK6, NELL1, NEURL4, NFAM1, NFATC1, NFATC2, NFIC, NFIX, NFKBID, NGEF, NICN1, NID1, NIN, NINJ1, NIT2, NKD1, NKD2, NKX1-1, NLGN1, NLRC5, NLRP6, NLRP9, NMRK1, NOD2, NOS1, NOS3, NOVA2, NPC1L1, NPEPL1, NPHP4, NPTX2, NPY4R2, NR2E3, NRDE2, NREP, NRF1, NRG2, NRN1, NRXN3, NSG2, NSMF, NSUN6, NT5C3A, NTM, NTN1, NUAK2, NUB1, NUBP1, NUDT14, NUMB, NUMBL, NUP188, NUS1, NXN, NXNL2, OAF, OAT, OBSCN, OBSL1, OCA2, ODF1, OGDH, OGDHL, OLFM1, OLFML3, ONECUT3, OPA1, OPCML, OPRL1, OPTC, OR11L1, OR2A12, OSBPL2, OSBPL3, OTOF, OTOG, OTOS, OTUD4, OTUD7A, OTUD7B, OVOL2, P2RX5, PACRG, PACS1, PACSIN1, PACSIN2, PADI2, PADI4, PAGR1, PAK1, PALD1, PALLD, PALM2AKAP2, PAM, PAN3, PAPLN, PAQR5, PARD3, PARD3B, PARP10, PARVG, PASK, PBX2, PBX3, PCBP3, PCDH1, PCDH7, PCED1B, PCGF3, PCP4, PCSK5, PDCD1, PDE10A, PDE1B, PDE2A, PDE4D, PDE6B, PDE7B, PDE8A, PDE9A, PDGFB, PDGFRA, PDIA5, PDLIM7, PDS5A, PDXK, PDZK1IP1, PEAK1, PEAK3, PECAM1, PEG10, PEPD, PFDN4, PFKP, PGBD2, PGBD5, PHACTR3, PHF2, PHF21B, PHLDB1, PHTF2, PIAS4, PIEZO2, PIGG, PIGL, PIGU, PIGX, PIH1D1, PIK3C2B, PIK3CD, PIK3R1, PIK3R5, PIK3R6, PIP5K1C, PISD, PITPNA, PITPNM3, PIWIL1, PKD1L1, PKD1L2, PLA2G6, PLA2R1, PLAT, PLCG2, PLCL1, PLCL2, PLEC, PLEKHA2, PLEKHB2, PLEKHG4B, PLEKHM3, PLET1, PLPPR2, PLPPR3, PLXNA2, PLXNA4, PLXND1, PMEPA1, PMFBP1, PNPLA7, PODNL1, PODXL, POLR2A, POLR2F, POMK, POP4, POU2AF1, POU2F2, POU6F2, PPID, PPIL2, PPM1K, PPM1L, PPP1R12A, PPP1R14A, PPP1R37, PPP1R9A, PPP2R2C, PPP6R2, PRAP1, PRDM10, PRDM15, PRDM16, PRDM2, PRDM8, PRELP, PREP, PREX1, PRIMA1, PRKAR1B, PRKCA, PRKCB, PRKCD, PRKCE, PRKCZ, PRKD2, PRKDC, PRKN, PRKRIP1, PRLH, PROM1, PRR23E, PRR33, PRR5L, PRRC2C, PRTN3, PSD2, PSMC1, PSMG3, PSORS1C1, PSTPIP1, PTCH1, PTGER1, PTGER2, PTK2, PTK7, PTP4A1, PTP4A2, PTPN1, PTPN12, PTPN20, PTPN3, PTPN6, PTPRD, PTPRE, PTPRF, PTPRN2, PTPRT, PTPRU, PTTG1IP, PVALB, PVR, PWWP2A, PWWP2B, PXDN, PXDNL, PXMP4, PYCR3, PYROXD2, QPRT, QSOX2, R3HCC1, RAB11FIP3, RAB11FIP4, RAB37, RAB3B, RAB3GAP1, RAB3GAP2, RAB40B, RAB4B, RAB7B, RABEP2, RABGAP1L, RABGEF1, RAC2, RAD51B, RAD9A, RAET1L, RAI1, RALB, RALGAPA2, RAMP1, RAMP3, RANBP1, RAP1GAP, RAP1GAP2, RAP1GDS1, RAPGEF1, RARA, RARB, RASA3, RASGEF1C, RASGRF1, RASGRF2, RASGRP1, RASSF3, RBCK1, RBFOX1, RBFOX3, RBM14-RBM4, RBM19, RBM26, RBMS1, RBSN, RECQL5, REM2, REPIN1, RER1, RERE, RERG, RET, RETN, REX1BD, REXO4, RFX2, RFX8, RGS12, RGS20, RGS6, RHPN1, RILPL1, RIMBP2, RIMS2, RIMS3, RIN2, RIN3, RINL, RMI1, RMI2, RND2, RNF112, RNF126, RNF212, RNF213, RNF220, RNF25, RNF4, ROBO2, ROCK2, ROR2, RORA, RP1L1, RPA1, RPEL1, RPH3AL, RPL28, RPRD1B, RPS6KA2, RPTOR, RRM2, RSBN1L, RSPH1, RSPO1, RSPO4, RTF1, RTN3, RTN4R, RTN4RL1, RTP5, RUFY4, RUNX1, RWDD1, RXRA, RXRG, RYR1, S100A16, SACK1B, SAG, SAMD8, SAMM50, SBK2, SBNO2, SBSN, SCAMP4, SCARA3, SCGB3A1, SCIMP, SCML4, SCN4A, SCN5A, SCRN1, SCRT1, SCUBE1, SDC3, SDCCAG8, SDHAF1, SDK1, SEC14L1, SEC14L5, SELENBP1, SEMA3A, SEMA4D, SEMA6B, SEPTIN9, SERP2, SERPINA12, SERPINB8, SETBP1, SETD2, SETD3, SEZ6L, SFMBT2, SFXN1, SGCG, SGK1, SGPP2, SH2B2, SH2D7, SH3BP4, SH3BP5, SH3GL1, SH3GL3, SH3PXD2A, SH3RF1, SH3RF3, SH3TC1, SHANK1, SHANK2, SHANK3, SHC2, SHC3, SHH, SHISA6, SHISA7, SHISAL1, SHISAL2A, SIDT2, SIGLEC1, SIGLEC10, SIPA1L1, SIPA1L3, SIRAL2, SIRPA, SIRT5, SLC10A2, SLC12A3, SLC12A7, SLC12A9, SLC15A4, SLC18B1, SLC19A1, SLC1A7, SLC22A11, SLC22A7, SLC24A3, SLC25A40, SLC26A5, SLC30A4-AS1, SLC35D4, SLC35F2, SLC35F3, SLC38A10, SLC39A3, SLC45A1, SLC46A2, SLC49A3, SLC4A8, SLC51A, SLC5A10, SLC5A9, SLC66A2, SLC6A1, SLC6A17, SLC6A18, SLC6A19, SLC6A3, SLC7A10, SLC8A2, SLC9A1, SLC9A8, SLC9D1, SLCO2A1, SLIT1, SLIT3, SLURP1, SMAD3, SMAD7, SMARCA4, SMARCD3, SMCHD1, SMIM17, SMIM24, SMOC2, SMOX, SMURF1, SNAPC1, SNTA1, SNTG2, SNX10, SNX16, SNX2, SNX24, SNX29, SNX30, SOHLH1, SORBS2, SORCS2, SOX13, SPACA3, SPACA7, SPAST, SPEF2, SPI1, SPIDR, SPNS3, SPOCK1, SPPL2B, SPR, SPRED2, SPTB, SPTBN4, SRGAP3, SRL, SRM, SRP68, SRRM3, SSC5D, ST14, ST18, ST3GAL3, ST8SIA5, STK17B, STK24, STK25, STK32B, STKLD1, STRBP, STT3A, STX11, STX3, STX8, STXBP1, STXBP2, SUCLA2, SULF2, SULT2B1, SULT4A1, SUMF1, SUMO3, SUN2, SUN3, SUN5, SUPT5H, SUSD1, SUSD4, SUSD5, SV2C, SVIL, SYCE1, SYK, SYN3, SYNGAP1, SYNGR4, SYNJ2, SYT2, SYT7, SZRD1, SZT2, TACC1, TAF4, TAFA1, TAFA4, TAFA5, TAOK3, TAPT1, TAS1R2, TBC1D14, TBC1D22A, TBC1D5, TBC1D7, TBCD, TBL1XR1, TBX5, TCEA3, TCEANC2, TCERG1L, TCF20, TCF7L2, TCOF1, TCP10L, TCP11, TDP1, TEAD2, TECPR1, TECTA, TEKT3, TERT, TESK1, TEX29, TFDP1, TFEB, TFRC, TG, TGFB1, TGFBR2, THAP4, THBS2, THOP1, THRAP3, THSD4, TIAM1, TICAM1, TIE1, TIFAB, TIGAR, TIMP2, TINCR, TJP1, TLE6, TLL2, TM2D3, TM4SF19, TMC6, TMEM119, TMEM120B, TMEM125, TMEM130, TMEM131L, TMEM132B, TMEM132C, TMEM132D, TMEM151A, TMEM169, TMEM175, TMEM179, TMEM181, TMEM183A, TMEM217, TMEM238L, TMEM248, TMEM255B, TMEM270, TMEM63C, TMEM91, TMPRSS6, TNFAIP2, TNFAIP8, TNFRSF19, TNFSF12, TNFSF18, TNKS, TNNI2, TNR, TNRC18, TNS1, TNS3, TOGARAM2, TOM1, TOP3A, TOP6BL, TP53BP2, TP53I11, TP73, TPM4, TPO, TPPP, TPRN, TPSAB1, TPST1, TRABD2A, TRAF3IP3, TRAK1, TRAM2, TRAPPC9, TRARG1, TRIM2, TRIM29, TRIO, TRNP1, TRPM1, TRPM2, TRPM5, TRPV3, TRPV4, TRRAP, TSEN15, TSHZ1, TSHZ3, TSNARE1, TSPAN18, TSPOAP1, TTBK1, TTC7A, TTF1, TTLL11, TTLL2, TTLL8, TTYH1, TUB, TUBB4A, TUBGCP3, TUT7, TWIST2, TXNL1, TYK2, U2SURP, UBAC1, UBASH3B, UBE2E2, UBE2G1, UBE2QL1, UBE2T, UBE2V2, UBL4B, UBTD2, UBXN6, UGGT2, UMODL1, UNC13A, UNC13C, UNC5A, UNC5C, UPK3A, USP8, UST, UTP4, VAMP2, VANGL2, VAV1, VAV2, VCL, VN1R4, VPREB3, VPS13C, VPS26B, VPS54, VSTM1, VWA5B1, VWC2, VWCE, WAPL, WASF1, WDFY1, WDFY4, WDR25, WDR27, WDR81, WDR86, WFDC5, WFS1, WIPF3, WNT3, WNT3A, WNT7B, WSCD1, WWOX, XKR4, XPC, XPO6, XXYLT1, YBEY, YWHAE, ZBTB3, ZBTB4, ZC3H12A, ZCCHC2, ZCCHC7, ZDHHC14, ZDHHC24, ZDHHC7, ZFAND5, ZFAT, ZFHX3, ZFHX4, ZFP36L2, ZFPM1, ZFR2, ZFYVE16, ZFYVE28, ZG16B, ZGPAT, ZHX2, ZHX3, ZMAT4, ZMIZ1, ZMYND8, ZNF114, ZNF143, ZNF146, ZNF160, ZNF19, ZNF236, ZNF282, ZNF331, ZNF385B, ZNF385D, ZNF407, ZNF423, ZNF454, ZNF469, ZNF471, ZNF488, ZNF532, ZNF536, ZNF541, ZNF595, ZNF605, ZNF77, ZNF787, ZNF804B, ZNRF3, ZP3, ZSWIM4

Column: 13072_2018_252_MOESM7_ESM.xlsx-Supplementary_data_file_6_B-Primer_sequences_used_for_validation_of_5-hmC_levels
Caption: of genomic DNA was treated with T4 β-glucosyltransferase with and without UDP-Glucose substrate at 3**7**  Additional file 7. Mass spectrometry data and list of primer sequences used in this study
Genes (9): CABLES2, CFAP74, CST3, CTDP1, GAPDH, NSMCE1, PRKAR1B, TUBGCP3, TUBGCP6
